Gene lists read by software from the paper's tables and supplementary files (Rummagene). Names were converted to human gene symbols, whatever the organism studied; row order is not kept.

Genes (28): ARNT, ATP6AP1, BRCC3, CLIC2, DNASE1L1, EMD, F8, F8A1, FAM3A, FAM50A, FLNA, FUNDC2, GAB3, GDI1, IKBKG, IRF6, LAGE3, LMNA, MPP1, MTCP1, PLXNA3, RAB39B, RPL10, RUSC1, SERPINC1, SLC9A6, UBL4A, VBP1
Column: v1.xml-TABLE_I-Gene_Information

Paper: PMC2709101
